Paper: PMC10888887 (part 4 of 4)
Gene lists read by software from the paper's tables and supplementary files (Rummagene). Names were converted to human gene symbols, whatever the organism studied; row order is not kept.

Column: media-5.xlsx-DC1-Cluster-Unnamed_0
Genes (157): ADAM8, AIDA, AP3M2, ARFGAP2, ARHGAP5, ARL2BP, ATF1, AUTS2, BCKDHA, BCL10, BID, BLOC1S4, BTAF1, C3orf38, C5orf24, CARD19, CCDC107, CCDC28A, CCDC57, CHD6, CHKB, CLK3, CNBD2, COG3, CPNE3, CRCP, CSRNP1, CYSTM1, DENND1B, DNAJB2, DNAJC4, DTD1, DUSP11, EGLN2, EID2, ENTPD4, EPM2AIP1, ETV6, FBRS, FGL2, FOXJ3, FRA10AC1, GALC, GMIP, GOLGA8A, HGSNAT, HTT, IFNGR1, IFT20, IKZF5, ING4, INPP4A, IP6K2, KAT7, KBTBD2, KIN, LATS1, LIX1L, LYRM1, MAGED2, MAP2K7, MIDEAS, MIF4GD, MOB2, MPPE1, MTMR14, MYO9A, NCK2, NFAT5, NFATC2, NMRAL1, OFD1, PACS1, PAN3, PDLIM2, PDPK1, PGGHG, PHYKPL, PIKFYVE, PLEKHA3, POLR3E, PPP1R16B, PRKAG1, PRPF18, PTPRJ, R3HDM4, RASSF3, RELA, RELL1, RGS10, RMND5A, RMP64, RNF169, RNF216, S100PBP, SAMD4B, SCAF8, SETD5, SGTB, SH3YL1, SIGIRR, SIK3, SIRAL2, SLC25A26, SLC35E1, SLC66A2, SMAD3, SMG7, SMIM29, SMURF2, SNX3, SPPL3, STARD3NL, STK26, STN1, STX17, STYX, SVBP, TAB2, TCTN3, TIMM10B, TM2D1, TMC8, TMEM120B, TMUB2, TOB2, TRAPPC2, TSC22D4, TTC19, UBE2Z, UBR1, UBXN7, UNC119, USE1, UVRAG, VAV3, VHL, VPS13D, WASHC2A, WBP1, WHAMM, WIPF2, YBEY, YJU2B, ZBTB35, ZC3HAV1, ZCCHC10, ZDHHC2, ZFAND3, ZNF267, ZNF410, ZNF480, ZNF652, ZNF708, ZNF83, ZNF830, ZNF91

Column: media-5.xlsx-DC2-Cluster-Unnamed_0
Genes (364): ABHD14A, ABHD14B, ABTB1, ACTR1B, ADAM28, ADAM8, ADCY7, ADNP2, AEBP2, AFF1, AIF1, AKAP17A, AKT1, AKT2, AMZ2, ANGEL2, ANKLE2, ANKRD13D, ANKRD49, AOAH, AP1B1, AP5M1, ARB2A, ARHGAP26, ARHGAP5, ARID2, ARL16, ARRDC1, ARRDC2, ASH1L, ATAD2B, ATF6B, ATG16L2, ATG4B, ATR, ATXN2, ATXN3, AVL9, BABAM2, BCKDHA, BCL10, BCL7C, BICD2, BID, BMAL1, BORCS7, BRD3, BRWD3, BTAF1, C1orf52, C21orf91, C3orf38, CA5B, CALHM6, CAPN7, CARD19, CARD8, CASP8AP2, CBL, CCDC28A, CCNT2, CD300A, CDK9, CEP85L, CERK, CHFR, CHKB, CHLSN, CHPT1, CLSTN1, CMTM3, CMTM7, CNBD2, CNOT2, CNOT4, CNOT8, CPSF7, CRCP, CRK, CRLF3, CRTC3, CSF3R, CSNK1G2, CSRNP1, CTDSP2, CUL4A, CUL5, CWC25, CWF19L2, CYB5R4, CYTH4, DCAF11, DCP1A, DCTN4, DCUN1D1, DENND1B, DENND4A, DENND6A, DGKA, DNAJC4, DPF2, DPP8, EGLN2, ELF2, ELK3, ELK4, ELMO1, ENTPD1, ENTPD4, EPC2, EPM2AIP1, ERCC6L2, ESCO1, ETV6, EXOC3, EXOC7, EXOG, EZH1, FAM76A, FAM91A1, FBRS, FBXW11, FBXW4, FLOT2, FOXJ3, FRYL, FYTTD1, GARRE1, GIT2, GON4L, GPATCH2L, GRIPAP1, HEBP2, HGSNAT, HIVEP2, HMBOX1, IFITM2, IFT20, IGFLR1, IKBKB, IL18R1, INO80D, INPP5D, IP6K1, IP6K2, IRAK4, JARID2, JAZF1, KBTBD2, KDM3B, KDM4C, KIAA0232, KIN, KLF12, KLHL24, KLHL36, KMT2E, KMT5B, KRCC1, KRI1, LATS1, LCOR, LRCH4, LST1, MAP2K7, MAP3K3, MAPK1, MARCHF1, MARF1, MARK2, MBD5, MED21, MED23, MEX3C, MFSD11, MIF4GD, MINDY2, MLLT6, MLXIP, MPPE1, MSL1, MSL2, MYSM1, NAIP, NBEAL1, NDEL1, NEDD9, NFX1, NISCH, NPIPB5, NUDT3, OARD1, OFD1, ORMDL1, OTULINL, P2RY8, PAN3, PBX2, PCMTD2, PDLIM2, PER1, PEX39, PGGT1B, PHC2, PHC3, PHF1, PHF11, PHKB, PHTF2, PHYKPL, PIBF1, PIGBOS1, PIK3C2A, PIK3CD, PIKFYVE, PLCB2, PLEKHA3, PNPLA8, POC1B, PPIL2, PPTC7, PREX1, PRKAA1, PRKCA, PRKX, PRPF18, PRR14L, PRXL2C, PSD4, PSEN1, PSTPIP1, PTAR1, PTOV1, PTPRE, PTPRJ, RANBP6, RASSF3, RBM7, RC3H2, RELL1, RERE, RETREG3, REV1, RHBDF2, RHOT2, RIN3, RLF, RMP64, RNF138, RNF169, RNF38, RNF41, RNPC3, RWDD3, S100B, SAMD4B, SCAF4, SCNM1, SDHAF2, SEC16A, SENP5, SFT2D2, SH3BP2, SIGIRR, SIK3, SIN3A, SIPA1, SIPA1L1, SIRAL2, SIRT2, SLC15A4, SLC35E1, SLC66A2, SLC66A3, SLCO3A1, SMAD2, SMAD3, SMG7, SMIM29, SMURF2, SNX13, SPPL3, SPRTN, SPTLC2, SRPK2, STK17B, STK26, STRN, STX10, STX16, STX5, STYX, TADA3, TAF1, TASOR2, TBC1D22A, TENT4B, THAP5, TIA1, TLE3, TMEM167B, TMEM170A, TMEM181, TMEM245, TMIGD2, TMUB2, TNFRSF1A, TNRC6A, TOB2, TP53I13, TPGS1, TRAF5, TRAPPC2, TRIM4, TRMT1, TTC19, TUG1, TZMP1, UBE3C, UBQLN2, UBR1, UBXN2A, UBXN7, UNC119, UPK3BL1, USE1, UVRAG, VAV3, VEZT, VGLL4, VRK3, WDR11, WDR48, WIPF2, WIPI2, YJU2B, YTHDF1, YY1AP1, ZBED5, ZBTB11, ZBTB20, ZC3H6, ZCCHC10, ZDHHC24, ZFAND1, ZFAND2B, ZFTRAF1, ZMYM5, ZMYND11, ZNF107, ZNF267, ZNF280D, ZNF335, ZNF33A, ZNF394, ZNF480, ZNF506, ZNF609, ZNF652, ZNF708, ZNF721, ZNF800, ZNRF2, ZSWIM6

Column: media-5.xlsx-ILC3-Cluster-Unnamed_0
Genes (136): ARB2A, ARHGAP9, ARHGEF7, ARID1A, ARL16, ARRDC2, ATAD2B, BEX2, BMAL1, BRD1, BRWD1, C15orf40, CARD19, CARD8, CASK, CASP8, CCNT2, CEP85L, CHD6, CLASP2, COMMD7, CREBZF, CYTH4, DCAF11, DENND1C, DENND4A, DIP2A, DMTF1, DNAAF2, DYRK2, ELOVL5, EZH1, FAM13B, FBRS, GARRE1, GNB5, GOLGA8A, GOLGA8B, HEXD, HMBOX1, IKZF5, IL18R1, ING5, INPP4A, IPCEF1, IRAK4, JADE1, KLHL36, KMT2E, KMT5B, MAP2K7, MARCHF9, MBD5, METTL16, MEX3C, MLLT6, MPZL3, NLRC3, NMT2, NPIPB5, NR1D2, ODF2L, OXLD1, PASK, PCMTD2, PDE7A, PGGHG, PHF1, PHYKPL, PIK3CD, PIK3IP1, POC1B, PPP1R16B, PREX1, PRKCA, PRMT9, PRR5, PRR7, PRXL2C, PTAR1, PTGDR, PWWP2A, RAPGEF6, RCOR3, RERE, RNF115, RPAP2, SAP30, SATB1, SCML4, SENP7, SIK3, SLAMF6, SLCO3A1, SMAD3, SMG6, SMURF2, SNTB2, SOX4, SP4, STAT3, STK26, STN1, STX17, SULT1A1, SYTL2, TACC1, TCP11L2, TCTN3, THAP11, TIA1, TLE1, TMEM120B, TMEM181, TMIGD2, TP53I13, TRAF5, TSEN54, TSPYL4, TUG1, TXK, UBXN2A, UNC119, USP34, VAV3, VEZF1, ZBTB16, ZBTB25, ZNF217, ZNF335, ZNF609, ZNF652, ZNF708, ZNF75A, ZNF83, ZSCAN18

Column: media-5.xlsx-MAIT-Cluster-Unnamed_0
Genes (39): ADRB2, ANKZF1, ANXA2R, ARHGAP26, BMAL1, BTN3A1, DYRK2, FBXW4, GIMAP5, GOLGA8A, HEXIM1, HIVEP2, ITFG2, KLF12, KLRG1, MARCHF9, MINDY2, MLLT6, MPZL3, MYBL1, NLRC3, NMT2, P2RY8, PGGHG, PILRB, PTGDR, SCML4, SENP7, SLAMF6, SLFN12L, SMAD3, SNTB2, STN1, TNRC6C, TSPYL4, TTC39C, ZNF708, ZNF831, ZNF91

Column: media-5.xlsx-Megakaryocytes-Cluster-Unnamed_0
Genes (706): AASDHPPT, ABHD14A, ABHD14B, ABTB1, ACTN1, ADGRG1, ADI1, ADIPOR2, ADK, AEBP2, AFF1, AFG3L2, AGGF1, AHCTF1, AIG1, AK2, AK3, AKAP17A, AKIRIN1, AKR7A2, AKT1, AKT2, ALKBH5, ANKIB1, ANKLE2, ANKRD10, ANTKMT, ANXA7, AP1M1, AP2A1, AP2B1, AP5M1, APMAP, APTX, ARHGEF2, ARL2, ARL2BP, ARL6IP4, ARMC8, ARPC1A, ASF1A, ATAD2B, ATF2, ATF7IP, ATG12, ATG4B, ATMIN, ATP11B, ATP2A3, ATP6V1H, ATP8A1, ATXN7L3B, AVL9, B3GAT3, B3GNT2, BABAM2, BAG5, BAG6, BCLAF1, BECN1, BICD2, BIN2, BLOC1S6, BORCS7, BRD3, BRD9, BRWD3, C15orf40, C19orf25, C21orf91, C22orf39, C5orf24, CABIN1, CAMLG, CAMTA1, CAPN1, CARD19, CASP8AP2, CBFB, CBLL1, CCDC137, CCDC82, CCND3, CCNDBP1, CCNL2, CCNT1, CCNY, CCZ1, CD226, CD2AP, CDC16, CDC27, CDC73, CDK11B, CDK5RAP2, CDKN2D, CDS2, CEBPZOS, CELF2, CENATAC, CEP63, CERS2, CFAP20, CFAP97, CFDP1, CGGBP1, CHFR, CHKB, CHRAC1, CLASP2, CLK3, CLN3, CMTM3, CMTM6, CNIH1, CNOT2, CNOT4, CNOT7, CNOT8, CNST, COA3, COA5, COMMD7, COPB1, COX11, COX19, CPSF2, CPSF6, CPSF7, CRBN, CREBZF, CRLF3, CRNKL1, CSNK1A1, CSNK1G2, CSNK2A1, CTBP1, CTNNBL1, CTR9, CUEDC2, CUL4A, CUL5, CUTC, CWC15, CWC22, CWC25, CYB5R3, CYB5R4, CZIB, DAAM1, DAD1, DCAF11, DCAF5, DCTN2, DDX1, DDX17, DDX39B, DDX50, DDX52, DGCR6L, DGKD, DGLUCY, DHPS, DHX29, DHX40, DIAPH1, DIS3, DLG1, DMAC2L, DNAJB2, DNM1L, DNPEP, DPF2, DR1, DTD1, DUSP23, DYNC1I2, DYNC1LI2, DYRK2, EBAG9, EFTUD2, EGLN2, EID2, EIF2AK1, EIF2AK4, EIF4E2, EIF4G3, ELAVL1, ELK4, ELMO1, ELOVL1, ELOVL5, ELP2, ENSA, EPC2, EPM2AIP1, EPN1, EPS15, ERBIN, ERVK3-1, ETV6, EXOC4, EXOSC1, EXOSC6, F2R, F8A1, FAM13B, FAM32A, FAM91A1, FBRS, FBXL15, FBXO9, FBXW2, FBXW5, FERMT3, FGFR1OP2, FLI1, FMC1, FNTA, FRA10AC1, FSAF1, FUBP1, FYRD1, GAK, GAPVD1, GATAD1, GFUS, GID8, GIT2, GLOD4, GLRX3, GMCL1, GNB5, GNL3L, GOLGA2, GOLGA8B, GOLT1B, GON4L, GOPC, GPATCH2L, GPATCH8, GRAMD1A, GRAP2, GRHPR, GRSF1, GSK3B, GTF3C1, HACD4, HCFC1, HDAC2, HDAC3, HDDC3, HERC1, HERC2, HIPK1, HMBOX1, HMGXB4, HNRNPH3, HPS4, HSBP1, HSD17B12, HTT, ICE1, ICE2, IDH3B, ILK, ILKAP, IMMT, ING4, ING5, INO80D, INPP4B, INPP5D, INTS10, IP6K1, IP6K2, IQGAP2, IRAK4, ISCA1, ISY1, ITFG2, ITPKB, ITPR1, JAGN1, KANSL2, KAT6A, KATNBL1, KBTBD2, KCMF1, KCTD20, KIAA0232, KIAA1143, KIF2A, KIN, KLC1, KLHDC2, KMT2B, KPNA1, KPNA3, KPNA6, KRCC1, KRI1, LAMTOR1, LAMTOR3, LARP7, LARS1, LATS1, LCP2, LIN7C, LIX1L, LNPEP, LNPK, LRBA, LRRFIP2, LSG1, LTAP1, LUZP1, LYSMD3, LZIC, MAGED2, MAP4K5, MAPK1, MAPK1IP1L, MAPRE2, MARCHF6, MARCHF7, MAT2B, MAX, MBD5, MCFD2, MCPH1, MCRIP1, MCTP2, MEA1, MEAF6, MED1, MED13, MED23, MED28, MED4, MEF2C, METTL23, MEX3C, MGA, MICU1, MICU2, MIER1, MKRN1, MLLT3, MLXIP, MPLKIP, MPP1, MPPE1, MPRIP, MRFAP1, MRPL43, MRPS18B, MSH3, MSL3, MTLN, MTR, MTREX, MYSM1, NAA38, NAE1, NAXE, NCBP2AS2, NCK2, NCOA4, NCOR1, NDEL1, NDUFAF4, NDUFS1, NDUFS4, NDUFV3, NFU1, NGLY1, NMRAL1, NNT, NPEPPS, NRDC, NRDE2, NSMCE1, NUCKS1, NUDT1, NUP107, NUP54, NUP98, NXF1, OARD1, OPA1, OSBP, OSBPL9, OSGEP, OTUD4, OXLD1, OXR1, PACS1, PAF1, PARVB, PCNP, PDCD10, PDE12, PDIA3, PDLIM1, PDS5B, PDXDC1, PECAM1, PEF1, PHACTR4, PHF14, PHKB, PIGC, PIK3C3, PIKFYVE, PITHD1, PLCB2, PLEK, PLEKHA3, PLRG1, PMPCA, PMPCB, POLK, POLR2G, POLR3E, POLR3GL, PPA2, PPIL4, PPM1A, PPM1K, PPP1R35, PPP2R5A, PPP3R1, PPWD1, PQBP1, PRKAA1, PRKACB, PRKAG1, PRKCQ, PRKRA, PRKX, PRR14L, PRRC2A, PRRC2C, PSD4, PSMC6, PSMD14, PSMD6, PSME3IP1, PTAR1, PTOV1, PTPN11, PTPRJ, PTRHD1, PTTG1IP, PUM2, PUS7L, PWWP2A, QRICH1, R3HDM4, RAB11A, RAB14, RAB1B, RAD23B, RANBP6, RANGRF, RAP1B, RAP1GDS1, RASA3, RB1, RBCK1, RBM14, RBM27, RBM28, RBM42, RBM6, RBM7, RCC2, RDH11, RECQL, REV1, RFFL, RFTN1, RFXANK, RHOF, RHOT2, RMND5A, RNF10, RNF11, RNF114, RNF138, RNF216, RNF220, RNF41, RNF6, RO60, RPA2, RPAIN, RPAP3, RPS6KB1, RREB1, RRP15, RSBN1L, RSRP1, RSU1, RTCB, RUFY1, RWDD3, SACM1L, SCAF4, SCAF8, SCAND1, SCLT1, SCNM1, SDF2, SDHAF2, SDHAF3, SDR39U1, SEC22B, SEC63, SECISBP2, SENP2, SENP5, SENP6, SERINC3, SETD5, SFT2D2, SHKBP1, SHPRH, SIAH2, SINHCAF, SIRAL2, SKIC3, SLC16A7, SLC25A36, SLC30A7, SLC44A1, SLK, SLMAP, SMAD2, SMAD3, SMIM10L1, SMIM12, SMIM19, SNAP23, SNRNP40, SNX1, SNX14, SON, SOS1, SP3, SPG7, SPINT2, SPRTN, SPTLC1, SPTSSA, STAG2, STARD3NL, STARD7, STAT3, STAT5A, STAT5B, STIM1, STK16, STK26, STRN, STX10, STX17, STXBP3, SUCO, SUMF2, SUPT20H, SUPV3L1, TADA3, TAF12, TAF3, TAOK1, TARDBP, TARS1, TARS3, TASOR2, TBC1D22A, TC2N, TDP2, TERF1, TESPA1, TET2, TFDP2, TFG, TGFB1, THAP12, THAP5, THAP7, THOC1, THUMPD1, TIMM10B, TLK2, TLN1, TM2D1, TMEM120B, TMEM126B, TMEM165, TMEM18, TMEM245, TMEM33, TMEM50B, TMX1, TMX2, TMX3, TNFRSF14, TNIK, TNPO1, TNRC6A, TOP2B, TOR1A, TPRKB, TRAPPC1, TRAPPC2, TRAPPC6A, TRIM56, TRMT1, TRMT11, TSC22D4, TSLIG3B, TSPYL4, TSR2, TTC17, TTC19, TUG1, TUSC2, TXNDC12, TXNL1, UBAC2, UBE2E1, UBE2F, UBE2G2, UBE2K, UBE2Q1, UBE3A, UBN1, UBQLN1, UBR1, UBXN1, UBXN2A, UNC13D, UPF3A, UPK3BL1, URM1, USP11, USP22, USP24, USP34, USP47, UTY, UXS1, VAMP2, VCL, VEZT, VGLL4, VPS13A, VPS13B, VPS26A, VPS26B, VPS4B, VRK3, WDR1, WDR11, WDR70, WHAMM, YDJC, YIPF4, YTHDC1, YTHDC2, YTHDF1, YY1AP1, ZBED11, ZBTB11, ZBTB16, ZBTB35, ZCRB1, ZDHHC2, ZFAND2B, ZFPM1, ZKSCAN1, ZMYND11, ZMYND8, ZNF106, ZNF107, ZNF207, ZNF24, ZNF280D, ZNF33A, ZNF37A, ZNF410, ZNF431, ZNF451, ZNF480, ZNF638, ZNF644, ZNF708, ZNF721, ZNF766, ZNF770, ZPR1, ZRANB2, ZYX

Column: media-5.xlsx-NK_CD16_-Cluster-Unnamed_0
Genes (88): ADAM8, ADGRG1, ADRB2, AGPAT4, ANKRD49, APBA2, APMAP, ARB2A, BCL9L, BRD1, BTN3A1, CBLB, CD160, CD300A, CEP78, CLIC3, CRTAM, DGKD, DIP2A, DTHD1, EXOG, FBXO3, FCRL6, FGD3, FGFBP2, GIMAP5, GK5, GNG2, GOLGA8B, GPATCH8, GTF3C1, GZMM, ING4, INPP4A, ITK, KLF12, KLRF1, MCTP2, MEX3C, MIB2, MLLT6, MPPE1, MYBL1, NFATC2, NLRC3, PILRB, PLCL2, PLEKHA1, PPIL2, PRKCQ, PRKX, PRR7, PSD4, PTGDR, PTPN4, PYHIN1, RASA3, RASSF1, RBM48, RICTOR, RNF169, RPAP2, S1PR5, SIGIRR, SIRT2, SLA2, SLAMF6, SLFN12L, SNTB2, SPON2, SPRTN, SRSF8, STK26, SUPV3L1, SYTL3, TENT4B, TGFBR3, TMEM120B, TMEM181, TMIGD2, TRAPPC2, TRIM52, TSEN54, TTC38, TXK, VAV3, ZNF276, ZNF708

Column: media-5.xlsx-NK_CD56bright_CD16--Cluster-Unnamed_0
Genes (80): ABTB1, ANKRD36, ANKZF1, APBA2, APMAP, ARHGAP9, BRD1, CASK, CHKB, CMTM3, CNOT4, DGKA, DYRK2, ETFRF1, FGD3, GOLGA8A, GOLGA8B, GPATCH8, GPR174, HELZ, ING4, IPCEF1, JADE1, KLF12, KLRC3, KLRF1, KRCC1, KRI1, LMBR1L, MAPK1, MCTP2, MED23, MEX3C, MGA, MLLT6, MYBL1, NFATC3, NLRC3, NMT2, PARP8, PGGHG, PHF12, PHYKPL, PIK3CD, PILRB, PLCL2, PLEKHA1, POC1B, PPP1R16B, PSD4, PTGDR, PTPN4, PWWP2A, RPAP2, S100PBP, SACM1L, SCML4, SFI1, SIK3, SLAMF6, SLFN12L, SMAD4, SMG6, SNTB2, STN1, SUPV3L1, SYTL3, TMIGD2, TRAPPC2, TSPYL4, TTC38, TXK, YJU2B, ZBTB11, ZBTB16, ZBTB20, ZBTB25, ZNF224, ZNF652, ZNF721

Column: media-5.xlsx-Progenitor-Cluster-Unnamed_0
Genes (609): ABHD14B, ABTB1, ACTR6, ADCY7, ADIPOR2, ADISSP, ADK, ADNP, ADRB2, AEBP2, AFF1, AGGF1, AGPAT4, AGTPBP1, AK2, AK3, AKR7A2, AMD1, ANKRD36, ANKZF1, ANTKMT, ANXA2R, AP1G1, AP1M1, AP5M1, ARHGAP15, ARHGEF2, ARHGEF6, ARID1A, ARID2, ARIH1, ARL16, ARL2, ARL2BP, ARL6IP6, ARRDC1, ASXL2, ATAD2B, ATF1, ATF2, ATF6B, ATG16L2, ATG4B, ATL3, ATR, ATXN2, ATXN2L, ATXN3, ATXN7L3B, AVL9, B3GNT2, BABAM2, BCKDHA, BEX2, BICD2, BLTP2, BNIP2, BRD3, BRWD3, C15orf40, C19orf25, C1orf21, C1orf52, C21orf91, C3orf38, CAPN7, CARD19, CARD8, CASK, CCDC82, CCNB1IP1, CCNDBP1, CCNL2, CCNY, CCS, CD2AP, CD82, CD96, CDC16, CDC73, CDK5RAP2, CDK9, CDKN2AIP, CELF1, CEP63, CEP85L, CERS6, CHD3, CHD6, CHFR, CHIC2, CHKB, CLASP2, CLN3, CMTM3, CNIH4, CNOT2, CNOT4, CNOT8, CNTRL, COIL, COMMD7, COMMD8, CPSF2, CPSF7, CPT1A, CRBN, CREB1, CRK, CRLF3, CRNKL1, CSNK1G2, CSTA, CTDSP2, CTDSPL2, CTNNBL1, CTR9, CUEDC2, CUL5, CYTH4, CZIB, DCAF11, DCAF16, DCAF7, DCP1A, DCP2, DDX42, DENND1B, DENND4A, DENND6A, DHX40, DIDO1, DLG1, DMAC2L, DMTF1, DNAAF2, DNAJB2, DNAJC4, DNPEP, DPP8, DR1, DTD1, DUSP23, DYNC1I2, DYNLL2, DYRK1A, DYRK2, EBAG9, EDEM3, EIF4G3, ELF2, ELK3, ELK4, ELMO1, ELP2, EPN1, ERCC6L2, ESF1, ETHE1, ETV6, EXOC4, EXOG, FAAP20, FAM117A, FAM13B, FAM217B, FAM32A, FAM53C, FAR1, FBXL15, FBXL20, FBXW11, FGFR1OP2, FLI1, FLOT2, FMC1, FNTA, FOXJ3, FRYL, GAPVD1, GFM1, GID8, GMEB1, GNPAT, GOLGA8A, GOLGA8B, GOLT1B, GON4L, GOSR1, GPATCH2L, GRHPR, HADHA, HAUS2, HDGF, HEBP2, HELB, HEXD, HGSNAT, HIPK3, HMBOX1, HPS4, HSD17B11, HSH2D, HTT, HYCC2, ICE1, IDS, IKBKB, IL17RA, ING3, ING4, ING5, INPP5D, IP6K2, IRAK3, IREB2, ISY1, ITFG2, JADE1, JAK3, KANSL2, KAT6A, KAT7, KATNBL1, KDM3B, KIAA0319L, KIAA0586, KIN, KLHDC2, KMT2B, KMT5B, KPNA5, KPNA6, KRCC1, KRI1, LARP4B, LAT2, LCOR, LENG1, LENG8, LETMD1, LIN7C, LONP2, LRBA, LRRC58, LRRFIP2, LY86, LYPLA2, LYST, LZIC, MAP3K3, MAP4K5, MAPK14, MARCHF5, MARCHF6, MARF1, MARK2, MARK3, MAT2B, MAX, MBD5, MCRIP1, MCTP2, MED1, MED17, MED19, MED21, MED23, MED28, METTL16, MEX3C, MFNG, MGA, MGMT, MICU2, MIF4GD, MIGA1, MLLT10, MLLT3, MLLT6, MLXIP, MORC3, MPPE1, MRFAP1, MRFAP1L1, MRPL33, MSI2, MSL2, MSL3, MTF2, MTG1, MTR, MTRFR, MYCBP2, NAA16, NAA35, NAIP, NBEAL1, NDUFB9, NEK7, NEMF, NFATC3, NIFK, NIPSNAP2, NISCH, NMI, NMRAL1, NOTCH2, NPAT, NPIPB5, NPLOC4, NSMCE1, NUCB2, NUDT16L1, NUDT3, NXF1, OARD1, OFD1, OSGEP, OXLD1, P2RY8, PACS1, PAN3, PARVG, PAXBP1, PBX2, PCMTD2, PDCD7, PDE7A, PDS5B, PDZD8, PGGT1B, PGLS, PHACTR4, PHC3, PHF10, PHF12, PHKB, PIGBOS1, PIGC, PIK3C3, PIK3CD, PIKFYVE, PILRB, PLAC8, PLCL2, PLEKHA3, PLIN3, PLPBP, PNISR, POLK, POLR2G, PPIL2, PPIP5K2, PPM1A, PPP1CB, PPP2R2A, PPP3CB, PPWD1, PREX1, PRKAA1, PRKACB, PRKAR2A, PRKCQ, PRKX, PRMT9, PRPF18, PRPSAP1, PRRC2A, PTAR1, PTDSS1, PTOV1, PTPN11, PTRHD1, PUM2, PURA, PUS7L, PWWP2A, PYM1, RAB32, RAB37, RAB3GAP2, RAP1GDS1, RAPGEF6, RASSF1, RASSF2, RB1CC1, RBM22, RBM48, RBMX2, RC3H2, RCBTB2, RCOR3, RELL1, RERE, REV1, RGPD5, RHOT2, RICTOR, RIPOR2, RMND5A, RNASE2, RNASEH2B, RNF114, RNF138, RNF145, RNF216, RNF220, RNF38, RNF4, RNF41, RNF44, RNF6, RPAP2, RPP21, RPRD2, RSBN1, RSBN1L, RSF1, RSRC1, RYBP, RYK, S100PBP, SACM1L, SAMD4B, SATB1, SCAF4, SCNM1, SDR39U1, SEC22C, SEMA4D, SENP2, SENP5, SENP6, SENP7, SEPHS2, SERPINB1, SESN3, SETD2, SETD5, SF3A2, SH3KBP1, SHPRH, SIKE1, SINHCAF, SIRAL2, SLC12A6, SLC25A36, SLC66A3, SLC75A1, SMAD4, SMARCC2, SMG6, SMG7, SMIM20, SNAP23, SNX17, SOX4, SP140L, SP4, SPPL3, SPRTN, SPTLC2, SPTSSA, SREK1IP1, SRGN, SRSF6, STAG1, STARD3NL, STAT5A, STAT5B, STAT6, STIM1, STK26, STN1, STRADA, STX10, STX16, STX17, STX8, STXBP3, SUCO, SUPV3L1, SVBP, SYK, TAB2, TADA3, TAF1, TAF3, TAF7, TASOR2, TBL1XR1, TENT5A, TESPA1, TFDP2, THAP5, TIA1, TIMM10B, TINF2, TM2D1, TMEM181, TMEM203, TMEM245, TMUB2, TMX3, TNRC6A, TOB2, TOP2B, TP53I13, TPGS1, TRAPPC2, TRIM33, TRIM4, TRIM56, TRIM59, TRMT1, TRPM7, TSEN54, TSNAX, TSPYL4, TTC17, TTC19, TUG1, TUT4, TZMP1, UBA3, UBE2E1, UBE2Z, UBE3C, UBE4A, UBLCP1, UBQLN1, UBR2, UBXN2A, UBXN7, UNC13D, UPF3A, UPK3BL1, USE1, USF3, USP22, USP24, USP34, USP4, UTY, UVRAG, VAMP8, VAV3, VEZF1, VGLL4, VIRMA, VPS13A, VPS26A, VPS35, VRK3, WAS, WDFY1, WDFY2, WDR48, WDR70, WDR82, WIPF2, XPA, YBEY, YIPF4, YJU2B, YTHDF1, YTHDF2, YY1AP1, ZBTB16, ZBTB20, ZBTB24, ZBTB35, ZBTB44, ZC3H7A, ZC3H8, ZC3HAV1, ZCCHC10, ZDHHC2, ZDHHC24, ZFAND1, ZFR, ZKSCAN1, ZMYM2, ZMYM5, ZMYND8, ZNF106, ZNF107, ZNF148, ZNF22, ZNF224, ZNF280D, ZNF33A, ZNF410, ZNF428, ZNF431, ZNF480, ZNF518A, ZNF609, ZNF639, ZNF644, ZNF652, ZNF708, ZNF721, ZNF766, ZNF770, ZNF92, ZSCAN18, ZSWIM7

Column: media-5.xlsx-Tfh-Cluster-Unnamed_0
Genes (59): ANXA2R, AP3M2, BCL9L, BLOC1S4, CA5B, CASK, CDR2, CEP85L, CH25H, DGKA, DYRK2, EEIG1, FGD3, GARRE1, GOLGA8B, HELB, IKZF5, IL6ST, INPP4B, IPCEF1, ITK, ITPKB, KLF12, KPNA5, MARCHF9, MFHAS1, MLLT6, MPZL3, NCK2, NMT2, PASK, PBX4, PGGHG, PIK3IP1, PRKCA, RCAN3, RNF138, RNF19A, RSBN1, SCML4, SEMA4D, SENP7, SFI1, SH3YL1, SLAMF6, SNTB2, TCP11L2, TESPA1, TNFSF8, TNRC6C, TRABD2A, TRAF5, TSHZ2, TSPYL4, ZBTB25, ZC3H6, ZNF107, ZNF766, ZNF831

Column: media-5.xlsx-Tgd_CRTAM_-Cluster-Unnamed_0
Genes (50): ANKZF1, ANXA2R, APBA2, ARHGAP9, ATG2A, BTN3A1, C21orf91, CASK, CBLB, CEMIP2, CRTAM, DTHD1, FCRL6, GPR174, IPCEF1, KLF12, KLRC3, KLRF1, KLRG1, MAPK1, MEX3C, MLLT6, MYBL1, NLRC3, NLRC5, PILRB, PPP1R16B, PRKCQ, PTGDR, PTPN4, RBM38, SCML4, SFI1, SLAMF6, SLFN12L, SNTB2, SYTL2, TMEM120B, TRAPPC2, TRIM52, TSEN54, TSPYL4, VAV3, XCL1, ZNF107, ZNF224, ZNF708, ZNF75A, ZNF830, ZNF831

Column: media-5.xlsx-Tregs-Cluster-Unnamed_0
Genes (158): ABLIM1, ABTB1, ANKRD12, ANKZF1, ANXA2R, AP3M2, ATG2A, ATMIN, BCL9L, BICDL1, BLOC1S4, BRD9, C1orf56, C21orf91, CA5B, CAMK4, CARD8, CASK, CCDC66, CCZ1, CD5, CDR2, CEP85L, CERK, CHD3, CNBD2, CRBN, CRTC3, DENND1C, DGKA, DNAJA2, DYRK2, EEIG1, ELK3, ETHE1, FBXO3, FGD3, FOXO1, FURIN, GARRE1, GATA3, GBP2, GIMAP1, GMIP, GNB5, GOLGA8A, GOLGA8B, GPR174, GPSM3, GSTK1, HAUS3, HIVEP2, ICOS, IFNG, IGFLR1, IKZF3, IKZF5, IL18R1, INPP4B, IPCEF1, ITK, ITM2A, ITPKB, JAK3, KAT6A, KIAA0319L, KLF12, KPNA5, LINS1, LMBR1L, LRBA, MAF, MAL, MAP3K4, MAT2B, MFHAS1, MLLT6, MPPE1, MPZL3, MTO1, MXI1, MYO5A, NCK2, NLRC3, NMRK1, NMT2, NRDE2, OXLD1, P2RY8, PACS1, PASK, PBX4, PBXIP1, PCMTD2, PDLIM2, PHTF2, PHYKPL, PIBF1, PIK3IP1, PLEKHA1, POLR3E, PPP1R18, PRKCA, PRKCH, PRKCQ, PRORP, PTPRJ, R3HDM4, RAPGEF6, RASA3, RBL2, RCAN3, RESF1, RHOH, RNF19A, RNF38, RNF44, RPAP2, RSBN1, S1PR4, SENP7, SESN1, SESN3, SFI1, SGTB, SH3YL1, SIRAL2, SLAMF6, SMAD3, SNX9, SP4, SPRTN, STAT5B, STN1, TAB2, TCF7, TCP11L2, TESPA1, TIGIT, TMC8, TMEM120B, TNFSF8, TNIK, TNRC6B, TRAF5, TSC22D4, TSHZ2, TSPYL4, TTC39C, TXK, USP9Y, VAV3, WWP1, ZBTB24, ZNF107, ZNF75A, ZNF766, ZNF831

Column: media-5.xlsx-Trm_Tgd-Cluster-Unnamed_0
Genes (119): AARSD1, ABLIM1, AKT3, ANKRD49, ANXA2R, ARHGAP9, ARHGEF7, ASXL2, ATP8A1, AUTS2, BICDL1, BLOC1S4, CAMK4, CAPN7, CASK, CBLB, CD160, CD7, CD96, CDR2, CEP85L, CNBD2, CNOT6L, CREBZF, DCAF16, DGKD, DNAAF2, DNAJB2, ERCC5, ETFRF1, EXOG, GNB5, GOLGA8A, GOLGA8B, GPR174, GZMA, IER5L, IL2RB, ING4, IRAK4, ITGA1, ITPKB, JADE1, KLF12, KLRC2, KLRC3, KPNA5, LENG1, LINS1, MBD5, MCPH1, MCTP2, MED19, MED21, MEX3C, MPPE1, MPZL3, MSH3, MSL2, NLRC3, OTUD5, OXNAD1, PARP8, PEX39, PHF1, PHF12, PHYKPL, PIK3CD, PITPNC1, PLCL2, POC1B, POLR3E, PPP1R16B, PREPL, PREX1, PRKCA, PRR7, PSD4, PTPN22, PTPN4, PWWP2A, RAB3GAP1, RANBP6, RBM48, RELL1, RLF, RNF138, SACM1L, SCML4, SIK3, SIRAL2, SLA2, SLFN12L, SMURF2, SNTB2, SPRTN, STAT4, STN1, SYTL2, SYTL3, TIMM10B, TMIGD2, TNRC6C, TP53I13, TSEN54, TSPYL4, TXK, TZMP1, USF3, USP11, ZBTB25, ZFAND2B, ZNF107, ZNF506, ZNF609, ZNF708, ZNF75A, ZNF766, ZSCAN18

Column: media-5.xlsx-Trm_gut_CD8-Cluster-Unnamed_0
Genes (51): ABLIM1, AKT3, ARHGEF7, ASXL2, ATP8A1, AUTS2, BICDL1, BRAF, C21orf91, CBLB, CD96, CNBD2, DCAF16, ERCC6L2, ETFRF1, GNB5, GPR174, ITGA1, KLF12, KLHL28, LINS1, MAP9, MED19, MPZL3, MSL2, NLRC3, ODF2L, PEX39, PHF1, PHF12, POLR3E, PPP1R16B, PRR7, PTPN22, RELL1, SCML4, SIK3, SIRAL2, SLA2, SMURF2, SPRTN, STN1, SYTL2, SYTL3, TMIGD2, TSEN54, TSPYL4, USP11, ZBTB25, ZNF75A, ZSCAN18

Column: media-5.xlsx-migDC-Cluster-Unnamed_0
Genes (401): A1BG, ABTB1, ACSF3, ACTR1B, ADAM8, ADCY7, ADK, AEBP2, AFF1, AK3, AKT3, ANGEL2, ANKLE2, ANKRD10, ANKRD49, APC, APMAP, ARAP2, ARHGAP26, ARHGEF2, ARHGEF7, ARID2, ARIH1, ARL14EP, ARRDC1, ARRDC2, ATAD2B, ATG16L2, ATP8A1, ATXN2, BABAM2, BBIP1, BCKDHA, BCL9L, BICDL1, BIRC2, BIRC3, BLCAP, BLOC1S4, BORCS7, BRD1, BRWD3, BTAF1, C15orf40, C19orf25, C1orf56, C21orf91, C22orf39, C3orf38, CAPN7, CBX4, CCDC66, CCDC82, CCDC88B, CCR7, CCS, CCZ1, CDC42SE1, CDK9, CEBPZOS, CENATAC, CEP350, CERS6, CFLAR, CFP, CHD3, CHD6, CHFR, CHKB, CLASP2, CLK3, CLN5, CNOT8, COIL, COMMD2, COQ10B, CPSF7, CREB1, CSNK1D, CSRNP1, CTDSP2, CTDSPL2, CUEDC2, CUL5, CWC22, CYRIA, DCAF11, DCAF16, DCAF8, DCUN1D1, DENND6A, DGKA, DIDO1, DMAC2L, DMTF1, DMXL1, DNAJB2, DUSP11, EGLN2, ELMO1, ELP2, ENTPD4, EP400, ERICH1, ETV6, EXOC3, EXOC7, EXOG, EZH1, FAAP20, FAF1, FAM13B, FBRS, FBXL15, FBXL20, FGD3, FLOT2, FNTA, FOXJ3, FOXO1, FRYL, FYTTD1, GABARAPL2, GARRE1, GDI1, GID8, GLOD4, GMIP, GOLGA8A, GOLGA8B, GON4L, GPATCH8, GRAMD1A, GRSF1, GSK3B, HERC1, HIVEP2, HMBOX1, HMGN4, HSF1, ID2, IFT20, IGFLR1, IKBKB, IL10RA, ING3, ING4, IP6K2, IPCEF1, IRAK4, JADE2, JAK1, JAK3, KAT6A, KAT7, KATNBL1, KLHL28, KMT2B, KMT5B, KPNA5, KRCC1, LAMTOR3, LENG1, LETMD1, LIX1L, LMBR1L, LPP, LRCH4, LRRFIP2, LUZP1, LY75, LYSMD2, MALT1, MAP2K7, MAP3K1, MAP3K13, MAP3K3, MARCHF5, MARCHF9, MARCKS, MAX, MED21, MED23, MED28, MED31, MED4, METTL16, MEX3C, MFSD11, MIB2, MIGA1, MKRN1, MLLT6, MOB2, MON2, MPPE1, MTR, MXI1, MYSM1, NBEAL1, NCK2, NEK7, NFIL3, NFKBIA, NME3, NMRAL1, NMRK1, NUB1, NUDT16L1, NUDT3, NUP98, NXF1, OXLD1, P2RY8, PACS1, PAN3, PATL2, PBX2, PCIF1, PCMTD2, PDPK1, PEX16, PEX39, PGGHG, PHKB, PHYKPL, PIAS1, PIGBOS1, PIGC, PIK3C2A, PIK3CA, PITPNC1, PLEKHA1, PLEKHA3, PNRC1, POC1B, PPP1R16B, PPP1R18, PPP3CA, PPP3R1, PPTC7, PREX1, PRKCA, PSD4, PSENEN, PTPRJ, QRICH1, RAB3GAP1, RAB8B, RAB9A, RANBP6, RARS2, RASSF2, RBCK1, RBMX2, RC3H2, RELL1, RERE, REXO1, RFTN1, RHOT2, RIPK2, RLF, RMP64, RNF11, RNF138, RNF145, RNF169, RNF216, RNF44, RNPEPL1, RWDD3, RYBP, RYK, SAMD4B, SCAF8, SCAPER, SCNM1, SDR39U1, SEC22C, SENP7, SESN3, SGSM3, SGTB, SH3YL1, SIK3, SINHCAF, SIRAL2, SIRT7, SLC66A3, SLCO3A1, SMAD4, SMAP1, SMG6, SMIM10L1, SMNDC1, SMURF2, SNTB2, SNX14, SOCS1, SOS2, SPPL3, SPRTN, SPSB3, SRPK2, ST3GAL5, STARD7, STAT5B, STIM1, STK16, STK17B, STK4, STN1, STRADA, STX17, STX5, STYX, SUCO, TAB2, TBC1D22A, TCP11L2, TENT4B, THAP12, THAP7, TIA1, TIMM10B, TINF2, TM2D3, TMEM120B, TMEM131L, TNFAIP8, TNFSF8, TOB2, TP53I13, TPGS1, TRABD2A, TRAF5, TRAPPC2, TRAPPC6A, TRIM4, TRMT1, TSHZ2, TSTD1, TTC14, TTC17, UBE2F, UBLCP1, UBQLN2, UBXN1, UNC119, UNC13D, UPK3BL1, USP11, USP12, USP24, USP4, USP9Y, UVRAG, VEZT, VGLL4, VMA22, VPS13A, VPS13B, VPS26B, VRK3, WASHC1, WASHC2A, WDR45, WDR48, WHAMM, YBEY, YJU2B, YY1AP1, ZBTB16, ZBTB24, ZC3H6, ZC3H7A, ZCCHC7, ZDHHC24, ZEB1, ZFAND3, ZFC3H1, ZFTRAF1, ZKSCAN1, ZMYM5, ZNF224, ZNF267, ZNF277, ZNF394, ZNF410, ZNF480, ZNF581, ZNF721, ZNF766, ZNF770, ZNF83, ZNF830, ZNRF2, ZRSR2, ZSCAN18, ZZEF1
